Paper: PMC11428483
Gene lists read by software from the paper's tables and supplementary files (Rummagene). Names were converted to human gene symbols, whatever the organism studied; row order is not kept.

Column: 13227_2024_230_MOESM12_ESM.docx-0-Cluster
Genes (18): C9, POLR3F, CD82, C2, PLAC8, POLR3G, C5, TBL1XR1, NUCLEOLIN, C6, BBS9, C3, SUPT20H, C7, C12orf57, CKLF, POLR3H, C4A
